Paper: PMC11161137
Gene lists read by software from the paper's tables and supplementary files (Rummagene). Names were converted to human gene symbols, whatever the organism studied; row order is not kept.

Column: v319.xml-Table_1-Protein
Genes (6): CD36, FAS, GYS1, SLC27A2, SREBF1, SREBF2
